Paper: PMC12686650
Gene lists read by software from the paper's tables and supplementary files (Rummagene). Names were converted to human gene symbols, whatever the organism studied; row order is not kept.

Column: mmc2.xlsx-Table_S3-Gene_Symbol
Genes (1053): ENTPD2, SRPRB, SEC13, KCTD12, LRP2, SUOX, GNPDA2, AP3S2, SFXN1, CMPK1, ARL1, ELP2, IGFBP7, PHYHIPL, LSM14A, SRSF1, ACVR1, PSKH1, PPP1CB, NDUFS2, CFLAR, AHSG, SLC15A2, FDPS, SLC25A17, STOM, ACAD11, PMM1, TPRN, ABCD4, ATL2, NDFIP1, SPP1, GALK2, KRT7, ARL15, GPC1, TIMP2, SAE1, HTRA1, STMN1, COA3, SAMHD1, HNRNPAB, VLDLR, DDX17, ENTR1, APMAP, MAP2K6, SPAG1, DEPTOR, QSOX1, SEC22B, SBF2, SRSF7, LMAN2, TOR1B, ABCF1, PARP4, LPO, SAMD4B, AZGP1, ETHE1, CTPS2, ELOC, GC, SAR1B, NECTIN4, EDEM2, CFB, NSDHL, ENO1, ATP2B2, SEC24D, TMEM135, CHM, C5, ARSA, COTL1, ATP8B1, NECTIN2, GM2A, TBC1D17, GALNT2, IL18BP, TGFBI, FCGRT, ENPP3, MGAM, LGMN, CTSH, NIF3L1, MACC1, IARS1, NCOA7, HADHA, MINPP1, SPTB, AEN, SMPD1, DIO2, NDUFA6, SPTBN1, SLC5A9, ME2, LMF1, DHRS12, MSH6, CNN2, EPB41L4A, ITIH1, TSLIG3A, CTNS, RPS6KA3, AURKB, HSD17B11, PPL, METTL27, PML, DDX31, NDUFB10, CAV1, SMS, RSPRY1, ACSL1, NDUFV1, ADRM1, UBA3, EPHB4, NAPG, RNLS, HSPA4L, PLK1, APCS, SLC12A2, C6, SLC2A3, ICAM3, GCA, GPX8, TGFBR3, RDX, LPIN1, SLC33A1, PSMB2, PPP6C, SCCPDH, PDCD4, PLEKHF1, WBP2, GRIP1, GMPPB, TOP2B, PRSS27, GCK, RGMB, ZNF185, ECI2, MDH2, SACM1L, FGL1, PCOLCE, DARS1, PI16, ALDH2, DUSP23, CSNK2B, MTHFR, CD109, PDCD5, HSPA2, PDGFA, AIFM2, PAK1, GCNT2, STX18, FASN, MACROH2A1, SND1, FOLH1, AKT3, ADNP, PLEKHO2, EEF1A1, PIGW, MCM3, CIAO3, WARS1, CDS2, SHPK, ANXA3, SOHLH2, EOGT, AAMDC, PAH, ADAMTS15, CRYM, SPCS3, GPD1, SARAF, SRSF9, GSS, OSBPL11, DCUN1D1, SUSD1, CNTFR, CLTA, ADGRG6, ZAP70, TM9SF2, SDF4, M6PR, LRRC8C, ALDOC, FAM3B, NDRG3, RUSF1, XYLT2, CDH3, RAD23A, DNAJC19, GALE, STK39, PODN, ADIPOQ, LRATD1, CRISPLD2, P4HA2, ZNF703, TMEM214, S100A4, HM13, TGFBR1, PGLYRP2, CRP, HAPLN3, PAF1, MPZL1, CEBPB, LTF, PAFAH2, KHNYN, AIDA, ANKMY2, MMP25, SLC30A2, NNT, BSPRY, SLCO1A2, VAV1, GART, SUMO2, RAB3D, ELMOD3, CYP51A1, DDR1, S100A9, EIF5A2, SERPIND1, MAPT, STK38, KIF13A, MMP28, CLDN4, C1GALT1, PTGR1, FH, CAD, KRT15, TNIP1, DAGLB, MOV10, FLNA, AP3M1, OLFML3, CRYZ, VPS29, LRRC8E, CTNNB1, AVL9, PRSS22, METRNL, CES2, CPXM1, FABP7, CHRDL2, LTBP1, TMEM259, RHOF, MINK1, WDR81, CTSB, RAB34, RAC2, ABCA5, ECM1, TMED1, NUP98, TIMP3, ADAM9, FN1, RAB11FIP2, ITGA6, ABHD5, TTC39C, TUBG2, BCAM, AUP1, ABHD17A, CCAR2, PSAT1, ITPA, HAGH, ACVR1B, ALG12, APOC3, EGLN1, PKHD1, EIF1, ANKRD13C, GRN, ARL5A, HSD17B12, WWP2, CRISPLD1, H2AZ1, PRKG2, RNF125, ANGEL1, A2M, CD44, CDK5RAP3, PRSS8, IRF3, ARIH1, RNPEP, LIN7C, MASP1, MTARC1, SNX18, SERPINE2, CRELD2, SEPTIN8, CSF2RB, EIF3E, NCAM2, NOS1, ACSS1, RACGAP1, PSMF1, SERPINA1, RBM47, FABP3, SERPINF2, CARHSP1, DRG2, ALG14, CMTM8, VWA1, DCLRE1A, PAPLN, IL34, PPP1R12A, EML4, THSD8, ABR, SYT1, MIA, PRELP, AOC2, SURF4, TM4SF18, MYL6, NUDCD3, MYH9, ASAP3, MYL12A, H2BC18, ITIH2, CFI, GCNT1, ANKS1A, ELAPOR1, MATN2, SDSL, CREG1, SPTAN1, TFB1M, RAB38, SFPQ, LUC7L3, LAMB1, SPTLC3, TIPRL, PEX11B, COL12A1, TARS1, NDUFA7, F2, NT5DC1, LIMD1, TMA7, FIS1, S100A12, ZDHHC14, CPEB1, ADORA2B, PELI2, DNAJC12, GMPS, SLC38A10, ZYX, FRK, LPCAT1, RPL10A, DESI1, GLB1, AMDHD2, NDUFS1, PSAP, SPPL2A, MGST2, EEF1E1, SRSF3, UBL3, SMARCE1, AP3B1, TMEM53, VPS4B, ERP44, HNRNPL, B9D1, NONO, PLA2G7, MON1A, PSMD8, GGT6, TMEM63A, FAM3C, B4GALNT3, TMEM33, MYO1F, ITIH3, NSF, GALNT3, IFNGR2, LAMA5, SMC2, LRG1, ACOX3, TAC1, SNX9, C8B, LUM, PLPBP, USP13, SMPDL3B, PRKAA2, MT-ND5, NTMT1, TBC1D8, RHEB, APOA1, ABCG2, PLGRKT, RAB35, SCLY, PIP5K1C, OSMR, CMAS, ACOX1, SPCS2, TTC39A, CYRIB, RHOU, CDSN, ADPGK, NUDT12, COL25A1, PDGFC, SPECC1L, GNG4, TNFAIP6, GNG10, CXCL12, PACSIN3, SERPINH1, ST6GAL1, COPS7A, BMP3, C1S, OTULINL, RAB10, HNRNPM, ABCD1, SHMT2, RGS2, FGG, EMC2, SLC45A2, CLPP, LAMC1, GBGT1, ITIH4, BMPR1A, TJP1, SH3KBP1, LRRC26, POFUT4, PGM3, PURA, ATIC, RBP4, NHERF1, SDC2, MYDGF, SLC44A1, PHACTR4, DSG2, H2BC3, TTR, SDC1, CSNK1D, HID1, ADGRL2, UBA5, SCAMP2, SEMA3A, EPN3, SKIC3, ATP13A4, SEC23IP, ARCN1, KIF23, KLHDC7A, RAC1, SLC7A5, UAP1, TBCEL, NDST4, HS6ST1, MANEA, SERPINB5, ATP6V0D1, SQOR, BNIP3, MIOS, HMGB2, PPP5C, CTDSP1, KRT18, IDH3A, MOCS3, LAMA2, LMAN1, SNTB2, LPP, SORBS1, CCM2, GIPC2, PXN, CCDC91, CP, EPB41L2, SSB, F13A1, NUTF2, WAS, RTKN2, AK3, PIGR, NECAP1, CIB1, FNTB, LCP1, ADAM10, MYH10, SMC3, SLC30A7, CEACAM19, SELENOF, ARHGEF39, PROS1, DYM, SLC39A10, PROCR, NMB, AHCY, RWDD1, LBR, RASEF, SERPINA10, C5AR1, CHRM2, MASP2, APH1A, UBXN4, GSTM3, A1BG, LPCAT2, PLLP, DDX39B, RPL27, USP46, AGT, SDF2L1, JPT2, FAM234B, PRUNE1, THSD1, DAG1, USP7, TBK1, GPRC5C, GOLM1, ODR4, POP7, ATP6AP1, VKORC1, CHI3L1, DNAJC3, STAMBP, PHKA1, TSLIG1, TCN1, EPS15L1, MAN2B1, SLC34A2, MAL2, CUEDC1, PHKG2, TMC4, DDHD2, SERPINB1, GNAI1, SRGAP1, ADAMTS1, NT5E, SPOCK1, IARS2, PLA2G4A, PGP, ALG3, COL3A1, DUSP28, SLC31A1, KNG1, TMC5, MAP2K1, AEBP1, HNRNPUL1, BCHE, NDST1, SEC61A1, RENBP, PLEC, TMCO4, F9, TBC1D32, FZD5, SLC39A8, OXR1, AGA, MDH1, CIT, ALB, BAIAP2L1, GCAT, THBS4, COXFA4L3, CCL26, TLR1, LMO7, SHCBP1, DHX15, RAB13, TMX4, RAF1, PARP1, HBS1L, CHCHD3, MYO6, STT3B, CCDC9, C5orf15, ATP13A5, EFEMP1, EFS, RAB23, PREB, GGCT, HGFAC, UQCRC2, GOT1, FGFBP1, MYOC, SPHK2, EWSR1, STEAP3, SRSF2, SLC29A1, USP21, FPGT, GALNT12, PYCARD, EEF2, HDGF, COL6A1, HERC3, LMCD1, ADD3, TMPRSS11A, PPP1R9B, LRRC59, HOOK2, IDS, PTK2B, CLSTN1, RNF170, DAPK1, NCF4, VAV3, S100B, NID1, CSN3, RRAS, PRPF3, KHSRP, SENP8, SH3GLB2, NDRG4, COASY, UFL1, PACSIN2, CHODL, TRIM68, EBP, EXT2, TJP3, PPCS, UBE2J1, LIMA1, HP, TMEM120B, SPP2, HP1BP3, IFT81, HMGCS1, PLA1A, SUMF1, COMP, COLGALT1, EFNA1, TMED7, MME, LSS, ACSS2, AMPD2, GMPPA, GPAT4, LALBA, FMNL1, ALOX12, NARS1, SRP68, TTC17, SPI1, SCARB1, ASNS, RAB26, PSMC2, STEAP2, SUCLG1, ST8SIA1, STK38L, PTK7, ACTN4, SEC11C, SEC11A, BCL2L15, LCN2, PRKCE, PRKAG1, HNRNPU, S100A14, DECR1, PTPRK, SLC28A3, MAN1A1, LAMA4, MID1, NME3, SDS, HBB, LGALS3, LMNB2, VNN1, OLFM4, ATOX1, MON2, PRNP, ADAMTS17, TBL2, BHMT, S100A16, ACP5, ELANE, SYTL3, HTRA2, ARAP1, LRPAP1, CRISP3, HDLBP, SF3A1, ILF3, PGLYRP1, TF, ADAMTS3, SERPINA7, PRKCB, NPTN, PTHLH, PPIE, MAST2, NUCB1, ANLN, CDK1, SSR3, MARS1, SELENBP1, FTSJ3, DOCK8, SEL1L, CYB5B, ERGIC3, SERPINF1, ALOX15, GPC4, NIBAN1, CRTAC1, HSD17B4, MVP, GNS, MVK, CPN2, WDR41, AK1, HIKESHI, ATP8B2, STX2, PELO, ACACA, C2, C6orf132, BICD2, TRAM1, NDUFB11, INTS4, YKT6, SPTA1, RPS23, NELL2, LRRC8D, MAN2A1, PSPH, PPA1, TIMM50, MUC15, SFN, IL20RA, HEATR3, OAF, FARSA, RO60, WIPI2, SYAP1, USO1, COQ6, TTC4, MGP, IQGAP3, CYBB, DENND10, COL15A1, MOB1A, DPAGT1, ERGIC1, HS3ST3B1, SESTD1, AIMP2, SULF2, STEAP4, DENND4A, NASP, FAM114A1, ALPK1, MTR, CTNND1, SPATS2, HARS1, MPO, LMNB1, IKBIP, AARS1, CDH13, ALOX5AP, NCALD, ACO1, AFP, RAP1GDS1, RNPS1, ALCAM, FBLN1, HPX, SLC4A1, U2AF2, ENDOD1, LGALS3BP, FGR, ARFGAP3, LDHA, SCD, ALDH1A3, KLK6, ENPP2, GLT8D1, DOK1, AQP5, SMAD4, HSPA13, TLN1, LPL, RPIA, LRPPRC, CHPT1, MST1, IL1RN, CTSZ, C7, NPC1, PLEKHA7, PRKAR2B, PDLIM1, KRT24, SRPK2, SCARB2, LARGE1, ANXA6, AGR2, AMMECR1, FGB, LECT2, GPC3, SLC7A10, LMLN, SSNA1, FBLN5, PFKFB2, GALNT15, RTN4, CHIA, DAAM1, CLASP2, CNOT9, TGM1, CRISP2, ABHD14A, EZR, SKIC8, HK3, ATP5PD, FCRLB, CCN1, DEK, IDUA, PSMD3, SLC41A2, ALG9, STXBP6, JAK1, UGP2, EPHA7, EVA1A, CHD4, RNF20, GFRA2, ATP6V0A1, AFM, FETUB, ARF1, KPNA2, VIM, SDC4, MSTN, PDCD6, ADPRH, PFDN6, CD177, CORO1A, NMNAT3, PSMD13, KIF14, ANK1, DHRS13, PEX26, DOCK2, ZMYND8, GLRX5, SRD5A1, CACYBP, JUP, ITGB6, CAPNS1, C8A, ARHGAP4, NUMB, CAMK2G, MYH14, TNK1, PANK3, TM9SF1, CDH1, ARF4, BMP1, CBL, OXSR1, TXNL1, SH3BGRL2, PMPCA, FITM2, ACOT9, HLA-DRA, LRCH1, RIT1, ANO6, RAB11FIP1, SERPINA5, NUMA1, RPN2, LAMB2, TST, CSN2, VCAM1, MGST1, ATP2C2, SMARCB1, YAP1, SERPINC1, AK2, PHPT1, PMVK, HS1BP3, VPS26A

Column: mmc2.xlsx-Table_S6-GeneSymbol
Genes (18): MBD3, CSN3, STKLD1, DOCK5, TTR, HPX, CADM1, HNRNPK, CSN1S1, SLC34A2, GP2, ACTA1, UBXN6, TM2D1, SERPINC1, CD36, ARHGEF3, CD14
